Source: Rummagene, which extracts columns of genes from supplementary tables. Genes are given as human symbols even where the study used another organism, and not in the table's order.

Genes (13): PEX1, PEX10, PEX12, PEX13, PEX14, PEX16, PEX19, PEX2, PEX26, PEX3, PEX5, PEX6, PEX7
Column: IANN_57_2447400.nxml-Table_1-Gene

Paper: PMC11705544
